Paper: PMC11508848
Source: Rummagene, which extracts columns of genes from supplementary tables. Genes are given as human symbols even where the study used another organism, and not in the table's order.

Column: ijms-25-11283.nxml-Table_1-Gene
Genes (11): BDNF, CACNA1E, FOXP2, GABRB3, IMMP2L, KCND2, KCTD13, KMT2C, RELN, SHANK3, UBE3A
